Paper: PMC10993587
Source: Rummagene, which extracts columns of genes from supplementary tables. Genes are given as human symbols even where the study used another organism, and not in the table's order.

Column: 12967_2024_4919_MOESM2_ESM.xlsx-Supplementary_Table_1-Supplementary_Table_1_Genetic_instruments_of_plasma_proteins_for_MR_analysis
Genes (1393): HAGH, NUDCD3, TGM2, HEXIM1, IGFBP7, GZMA, ELMO1, ANXA1, ESAM, ICAM1, STIM1, TNFRSF11B, PLA2G2A, CTSF, NT5C, F7, IRF2, TIGIT, LPO, ACAP2, OLA1, GUSB, CBR3, ASPN, ESS2, NRP2, CA3, HRG, LYVE1, COL18A1, CD48, RTN4R, CR1, LEFTY2, CPB2, RMDN1, SHANK3, POSTN, SRGN, FCN3, SIRPA, WWOX, KLB, CHST15, PRKCB, ADAM23, AKR1C4, FJX1, FAM20B, REG1A, OAF, NAGK, CASS4, ACP5, UGT1A1, ADIPOQ, SEMA3G, KPNA6, PRKCSH, C4BPA, B3GNT2, MYBPC1, RNPEP, ASRGL1, ENPP6, CDCP1, C1QL1, EDIL3, SRL, SIGLEC12, VPS26A, SMPDL3A, BLVRB, HHIP, COL6A1, AMIGO2, ANTXR2, ITGA2, ARL3, B4GALT7, LGALS2, UROS, SEMA4C, ISG15, IL15RA, ACAA1, PDCD1LG2, VEGFC, NADK, CCDC126, TIMP3, REG1B, SLITRK1, SPP1, SERPINA12, RETN, PLAU, IGF2R, PPA2, SEMA3C, GLIPR2, IL1RAP, RARRES2, FGR, TWSG1, CFHR5, CD59, CAMK2D, SECTM1, IGDCC4, RGMB, LGALS9, DTD2, S100A2, PDIA5, IGFBP2, TMEFF1, GRHPR, GPT, CCL19, QSOX2, CCL22, FUT3, SH3BP2, AMY1A, CHST11, SPINT3, OXT, F13B, EPHA2, F5, TIE1, INHBB, NMB, HAPLN1, RBP7, SNCA, CPXM1, CHGB, LSAMP, FBP2, ACSF2, ADAMTS5, MAP3K3, NOG, AIF1L, KIAA1549L, ADH1A, DPT, CXCL1, LINGO1, CPOX, DLL4, PCBD1, APOL3, CD4, LRIG1, EPHB2, PI3, CYTL1, BMP7, ANXA4, IDI2, CD200, TBCB, GHR, AKR7A3, PTPRS, MYOC, SPINK1, TNFSF12, GZMB, LMAN2, MSMB, PCNP, CD209, BMPER, ST3GAL6, TMEM190, MINPP1, FGFBP3, CSF1R, BPHL, NRCAM, CNTN1, NNMT, ALAD, CDNF, TIMP4, MDGA2, PGLS, FCRL4, ART4, ADH6, TMEM132D, SFRP1, HP, CREG1, SERPINA11, PCYOX1, PCDH9, APMAP, MAPKAPK2, POMC, GABARAPL2, NT5M, DCTD, ITIH5, NID2, CLEC1B, FAM20A, PLEKHA7, EPHA10, MMP1, CEL, TG, VEGFA, IL2RA, MSR1, PROS1, FSTL1, MTHFD1, ALDH1A1, C6, MTRF1L, CETN3, TRDMT1, ITLN1, RSPO1, SIGLEC7, PLA2R1, POFUT3, SNAP29, TFPI, NAGLU, SMOC1, IL5RA, CRYBB1, PLCG2, FGFBP1, OLFM2, AZGP1, SOD3, CNP, ACAT1, YWHAB, TAX1BP3, NRP1, PCSK2, ERBB3, NPPA, MATN3, APOH, GGPS1, MIA, AKR1C3, PSG3, CFH, TFPI2, PCSK9, PARP1, HSPA13, SFTPD, CNRIP1, CD300A, EFNB2, C3, PRKCA, VWF, DEF6, ASPH, FCGR3A, LUM, CBR1, HPSE, EVA1C, SCARA5, REXO2, ESM1, GMPR, HMOX1, CPM, CLMP, ALPG, IL17RA, HAPLN4, IL2RB, ACAT2, APOA1, CD274, COL10A1, C1orf198, XXYLT1, MBL2, PPP2R5A, TNFSF14, PDCD6, JAG1, PCOLCE2, PNLIPRP2, POMGNT2, PTPRJ, FABP4, CXCL11, CD86, FABP2, GAS6, CSGALNACT2, ADH4, ULK3, B3GALT6, SPINK4, SORD, LACRT, CSK, SERPINB8, CROT, COLEC11, HDHD3, CLEC12A, FAHD1, YEATS4, TYRO3, SPINT1, AKR7A2, PLG, CD109, VIT, CRABP2, HSPB1, FGFR1, CA8, GSR, PDGFRB, APOE, FUT5, EPHB4, LIFR, CYB5A, PGM2, NIT2, GLB1, INHBA, CNTN5, ART3, VNN2, LAP3, ITPA, IL17RD, TLR3, KIRREL2, EGFLAM, PPA1, CLPS, SIAE, CCDC80, GFRAL, ALDOB, PTN, MAGI2, CLEC4C, IFNGR1, SELE, BET1L, CLEC3B, FGF2, ADAM22, PDXK, TREML2, GCKR, MMP19, CRP, IHH, CRELD1, LDHB, ANGPTL1, THSD1, OGN, LGALS3, RGMA, ENO2, ASAH2, LGMN, HABP4, APOL1, ARF4, KREMEN1, MMP8, SCUBE3, HSPG2, FAP, RBP1, SERPINA4, OLR1, COCH, PDGFA, FAM177A1, LBP, IGFLR1, MVD, POLM, DNAJB4, MYZAP, FLRT2, WFDC5, OSMR, ATXN3, NOTUM, IDUA, NME2, POLI, SEMA5A, RBM17, METTL24, BPI, CBL, PLEKHA1, MMAB, CHL1, MATN2, B4GALT6, CAPN2, ST6GALNAC6, PNLIPRP1, NHEJ1, HIBCH, CKMT1A, MCEMP1, MAPK3, IGSF3, LCP1, UXS1, DNAJB12, CD68, CSF2RB, ADH1C, SPOCK2, BOLA1, ITPKA, SERPIND1, CNDP1, BID, ADH7, MMP10, CHKB, IL22, UBLCP1, INHBC, DBNL, FGL1, IL1RN, CXCL16, CFHR3, SNX8, PRSS57, PLXNB2, CHRDL2, PRSS8, ASIP, MDGA1, TNFAIP3, FBP1, GNS, H6PD, BOLA3, IVD, CRIPTO, DNER, ST3GAL1, CA11, EBI3, HDHD2, NT5C3A, POGLUT1, MAN1A2, VWA1, STAT6, CST3, MAPRE1, FGG, QPCTL, CA6, ADGRF5, FAIM, GBP2, FKBP1B, DSC2, NTF3, ENO3, BCAT2, RECQL, CA13, NTM, FH, KDR, TINAGL1, LANCL1, RPN1, CNN1, EDAR, MCEE, ACVRL1, PXDN, GSN, SLITRK5, STX7, ANGPT2, OMG, FASN, CD55, XRCC4, PMEL, MMP16, NANS, GNPDA1, PCSK7, CACYBP, INSR, EPHA4, CRH, GLTPD2, BST1, NTN1, LTF, FCER2, SERPINB5, ARFIP1, B4GALT2, AP1G2, DLK2, SCG3, CD33, DKK3, FBLN1, ATP1B2, MAP2K1, MXRA8, FER, GBP1, MCF2L, GSTO1, TPSB2, PDCD6IP, CXCL12, GPCPD1, TESC, FKBP7, RGS18, DAPK2, CDON, SPOCK3, CALCOCO2, TIRAP, PRSS27, SERPINE1, ARSK, HPGDS, FSTL3, PGP, HNRNPAB, NELL1, EIF1AD, CPLX2, SELL, IGLL1, PMM2, STARD5, BCHE, P4HB, DBI, GSTM3, SCGB3A1, MFAP4, ICAM4, PLXNA4, NAAA, NUDT12, USP8, ADK, CACNA2D3, LRIG3, PLXND1, CXCL9, PPCS, SIRPG, SEMA3E, SIRPB1, EMILIN3, PSG5, CLSTN1, ALKBH3, NDRG3, KLK11, SGK3, CPZ, DLK1, C1QC, SFRP4, AGRP, AOC1, SULT2A1, AMBP, CRHBP, CRLF1, CCS, ANXA2, UBE2C, RBP4, ECHS1, SEPSECS, ENG, ITIH1, QDPR, TEC, SDSL, NTN4, FCGR2A, CRNN, THG1L, EIF2B1, ASL, ARSB, AHSG, TSG101, GNMT, BCL10, DTYMK, SFTPB, SYK, BDNF, PSMD9, NFASC, PKP2, HPCAL1, TPP1, ENPP7, CTSS, COL9A1, CST1, SIGLEC14, STAMBPL1, GP1BA, CMBL, PRPSAP2, CCNH, SHH, IGFALS, FCN2, SERPINB4, APOF, FCRLB, REG3A, SBDS, UPP1, CRISPLD2, SRI, BPIFB1, PRSS3, GUCA2B, GNLY, EFEMP1, TNFAIP8, PDLIM4, DDOST, PIGR, GM2A, TIMD4, COL2A1, CTSD, SRA1, ANGPTL4, UST, ASF1A, MPG, NTNG1, SEMA6A, KRT1, UNC5C, WFIKKN1, MAN2B2, GLRX2, BTC, ACADM, APOA4, C9, APOC3, SERPINE2, SH3GLB2, KPNA2, GSTM1, KLK13, RAP1GDS1, SDF2L1, FAM151A, C1QTNF3, SMOC2, SLITRK3, FSTL5, ANXA5, USP15, PROK2, PTK7, NQO2, RTP4, SUMO3, TMEM132B, POFUT1, CRTAM, F10, IBSP, TF, RAB31, HGD, SWAP70, CFHR1, APLP2, HBQ1, CTSV, PSG7, ANG, HTRA1, RNASE3, NPDC1, MANBA, SH3BGRL3, TXNDC15, RAB6B, SLITRK6, SNUPN, FAM171B, ENTPD5, FAH, NRXN3, OLFML3, ADH1B, CADM1, COL3A1, FLT1, PLXNC1, MAPK9, SEMA4D, CNTFR, SCARF2, NPL, TPST1, TCEA2, LGR4, TNFRSF19, IL22RA2, KL, PIANP, MANEA, ANGPTL3, F11, PPT1, SPHK1, IDH1, CCL17, GFRA2, PLA2G7, ALDOC, NPTXR, ACADSB, PRCP, FN1, SIGLEC5, FUT8, NPTX1, LCT, NLGN1, COL1A1, SNPH, COLGALT1, CXCL10, CLN5, DPEP1, PENK, TXNDC5, MMP7, PLCG1, FCRL3, CLSTN2, CILP2, MRC2, CYB5R2, SPINK2, SCO2, LHB, CLEC11A, AKR1A1, IGFBP6, SHBG, CTSZ, MAPRE2, DNAJA4, GPC5, ADAMTSL1, LRRC32, ARHGEF25, SULT1A3, FAM3D, LIMA1, GLIPR1, TAPBPL, ICOSLG, SIGLEC9, PLOD2, LRRTM4, GZMK, EGLN1, PYY, ANXA11, THBS2, GC, BPIFA2, CRTAC1, GSTZ1, FOLR3, APRT, TEK, CD8A, ENPP2, SERPING1, RSPO3, GAS1, ACYP2, DNAJC27, MTHFD2, CCL21, MDK, DARS2, GZMM, COL6A2, DNAJC17, CCL7, LYZ, MFNG, TP53I3, CDH5, PLEK, VWA2, ABHD10, CD46, LECT2, RAB1A, IL6ST, PCBD2, IL1R2, TNFSF13B, LY75, AFM, TGM3, TES, DNAJC10, UGT1A6, GPX7, UBASH3B, CALCB, NTRK3, DMKN, PCSK1, UBE2F, CASP3, MX1, METAP1, ENPEP, NDST1, IL12B, AMY2B, APCS, ABLIM3, NID1, BCAM, RCN1, IL1R1, SYT11, FSTL4, LRP4, IL18R1, MATN4, FCGR2B, LDHC, MDH1, DNAJB11, CPA4, SLAMF7, PAM, SEMA6B, ECM1, TNFAIP6, CDKN2D, KNG1, C5, LYPLAL1, CD72, LRP11, SPARCL1, C1QTNF9, CNTN4, GKN2, SPON2, MMP2, SLAMF6, TNFRSF1B, LIPN, TNFSF8, LRRC15, KLK10, ROR1, GPNMB, MGAT2, SCIN, B4GALT1, IL7R, BTD, TPM4, DKK1, GFRA1, A4GALT, PEBP1, LGALS3BP, ERO1B, PGM1, PSAT1, SNX1, GNRH2, COLEC12, DAPP1, PMVK, IL12RB1, ST13, THYN1, PILRA, OVCA2, CPNE1, FLRT3, GMDS, FHIT, MGP, SERPINB13, F2, S100A7, LAMC2, ACP1, NPNT, MAPK8, PATE4, GLO1, MANSC4, HGFAC, MRC1, CHMP2B, GSS, CPB1, PPIL1, ALCAM, ROBO1, FLT4, FOLR2, CFHR4, MGAT1, HEBP1, MPO, RIPK2, EPB41, PSG9, HAVCR2, PAWR, UROD, AGRN, RNASE2, CST5, MXRA7, NCAN, QPCT, STC1, NT5C2, SPINK6, IDI1, ADM2, ARHGAP25, RFESD, WFIKKN2, INPP5B, CRISP2, HAVCR1, NPPB, ERAP2, ECI2, PTHLH, DHX58, TMEM106A, ICAM5, TNFRSF21, RPE, TNFRSF17, EPHB1, CD160, CBLN1, PHPT1, CYB5D2, GGH, SMAP1, LMAN2L, PDGFD, A4GNT, EGF, CEACAM8, FAS, THBS4, ALDH2, DECR1, BIN1, GOLM1, WFDC1, ALDH6A1, PELO, GALNT16, CTSE, LRRTM2, MTHFS, SERPINA5, HEXIM2, ZFAND1, RALB, CCT5, BOC, MPPED2, BPNT1, SELP, TAGLN, MFGE8, COMP, CD200R1, IFI16, FCN1, CAPG, MFAP2, DUT, MSMP, TMEM106B, MAPK12, LZIC, ENDOU, RNASET2, SH3BGRL2, PECR, TCL1A, ADGRE2, SPINK5, SAA2, PAICS, CHAD, SPON1, CA10, HBZ, NFKB1, FGFR3, NME4, PSAP, ATOX1, CPQ, GPC1, UGDH, MAN1C1, C7, ROBO2, PIK3CG, NPTX2, SLIT2, SAT2, PFKM, LOXL3, HMGCS2, NRBP1, ATRN, TRIM3, NAPG, AS3MT, APOA5, SORCS1, NSFL1C, TMEM132C, CBLN4, KLK7, GSTA1, GREM2, CXCL6, IGFBP3, IDO1, HSD17B14, ISOC1, FCRL6, BDH2, CA1, PGLYRP2, REN, NT5DC3, CHIT1, RRM2B, EGFR, PTGES2, LRP12, TXNDC12, IGF1R, GATM, LEPR, AMY2A, GNPNAT1, ARG1, PTGR1, NT5E, PDHX, VWC2, ITIH2, NUDT1, PLAT, NQO1, CLIC5, RET, LDLRAP1, IL10RB, DPP7, FKBP4, PDE5A, PTGDS, KCNAB2, HEXB, FAM3B, GDF15, S100A6, SLPI, TMEM9, LAG3, SPATA20, PKDCC, SMPD1, DUSP28, GLUL, SERPINA3, NTRK2, TAGLN2, CHST4, RNASE4, CPN2, RCAN1, GNPTG, TCN1, CD36, CNTN2, REG3G, RNASE1, DDX19B, BTNL8, PLTP, MAX, DNAJB14, FCGR3B, NUDT2, ACP6, RHOC, DSG2, CFHR2, GXYLT1, C1S, ACY1, PPIC, DCXR, DTX3L, SPINK7, XPNPEP1, NUDT5, CDKN1B, CCL11, CDH17, DPEP2, EPHA5, FRZB, PKM, BMP1, TIMP2, CD300C, MAP1LC3A, LRP8, CRKL, PTGFRN, ESD, SAR1A, NAGPA, GCLM, B3GAT3, CD58, VTN, C8G, AGT, CPLX1, HTATIP2, TLR1, ANTXR1, PREP, PF4V1, PYGL, CP, PPID, DPY30, TLR2, COL6A3, PSMB4, ASPRV1, HADH, KLK14, S100A4, POR, GSTM4, ISLR2, BRSK2, IL16, CST2, TXNL4B, A1BG, LCN1, RAB21, CD14, GPC6, OMD, DCLK1, SEMA4A, ROR2, CD7, ACE, ARSA, APP, FOXO3, UNC5B, GLRX3, DNAJB1, UCMA, MST1, PRG3, IGFBP1, PCDH10, CCL8, DNAJC30, HSP90B1, MUC16, COMT, CTSH, CFI, AKR1B1, TAC1, IL33R, ENPP5, GLCE, PEAR1, TNFRSF1A, APOBEC3G, GAPDH, CREB3L4, IRAK4, AGFG1, PPP1R14A, TALDO1, PLA2G12B, BPGM, LEAP2, LRPAP1, TGFBR3, ALDH3B1, MLN, SAA4, CFL2, OPCML, HINT1, HS6ST1, SCUBE1, VAT1, IGSF8, PTPRU, CST4, KRT5, TFF3, HS6ST3, ENTPD1, TREM2, NEGR1, ADH5, PSG4, PDK1, TRIL, PARK7, RELT, VTA1, GRAMD1C, MET, PDCD5, APOC1, IL11RA, SVEP1, ACOT13, SDF2, CAT, PIP, GUK1, IFNAR1, SERPINA9, GSTP1, STAT3, TSTD1, GLRX, COL15A1, RSPO4, ENGASE, VIM, NCAM2, CX3CL1, TNC, B3GNT8, CHI3L1, RFK, LY9, PDGFRL, ANXA7, PNP, TGFBI, UBXN2B, PPIE, LRRC4B, CCL25, TLL1, TFF1, DTD1, GAA, KYNU, GDI2, PNLIP, LRRC4C, PNKP, CHRD, CD177, PSAPL1, SPINT2, FETUB, THBS3, PDGFRA, FCRL1, NT5C3B, THBS1, CHST9, RAB22A, HGF, RARRES1, RNASE6, WFDC2, MMP12, FOLH1, CST7, NUDT9, MTHFSD, ANKRD27, ITIH3, ANGPT1, TPSAB1, ENTPD6, FIS1, RTN4IP1, SMAD1, TMEM132A, RPIA, NEO1, IL6R, MCL1, ERAP1, NCF1, EFNA5, CRYZ, BTN3A3, IFIT3, TPST2, TCN2, NPW, SERPINH1, CHST12, IFNLR1, SELPLG, PDE4A, UNC5D, PROC, CR2, C1QTNF5, DCTPP1, KLKB1, SIGLEC6, PLXNA1

Column: 12967_2024_4919_MOESM2_ESM.xlsx-Supplementary_Table_1-Unnamed_1
Genes (1392): APOC3, CPA4, CRIPTO, CLEC11A, TNFSF12, DLK1, CNTN5, PIK3CG, ADK, MMP2, TMEM190, TGFBI, C9, TPSAB1, RBP1, EDAR, PRPSAP2, ACVRL1, RAB6B, MST1, RMDN1, REG1A, CTSH, PLA2G2A, CHGB, SERPINA12, LPO, PTGES2, FGG, ALCAM, ADH5, SGK3, RSPO4, SCUBE1, ENGASE, DNAJC30, MMP12, IGF2R, ENTPD5, BCL10, PDCD6IP, MTHFD2, KL, CACNA2D3, PCSK1, CADM1, NT5C2, RNASE6, PKM, RET, IL1R1, DNAJC27, CPN2, KLB, AMY2A, EIF2B1, ASF1A, STAT6, NPW, IL5RA, HABP4, RAB21, LY75, VPS26A, FUT3, CST7, RETN, CAPN2, TIRAP, TF, PCBD1, MAP1LC3A, CNTFR, CCL19, VNN2, ART3, ST13, ADH7, UPP1, SERPINA9, GBP2, DPEP1, PCNP, PNP, SDF2L1, CSF1R, IGFLR1, GZMM, IL15RA, GGPS1, CCT5, TFPI2, EMILIN3, IL6R, ASL, CLEC3B, EPHA4, PPIL1, HSPB1, GPT, NTN4, CYB5R2, MIA, JAG1, MDK, ENPEP, ARL3, HEXB, NT5M, BTN3A3, CST5, CLEC4C, CD86, SLIT2, GPC1, CLPS, CRISPLD2, SHH, FCRL3, FLT1, CASS4, PIP, FLT4, PLOD2, LYVE1, ENG, GZMK, TPST2, ENDOU, RELT, DNAJB1, DMKN, GDI2, IGFALS, NT5DC3, CP, CYB5D2, ANGPTL1, CCL11, ACADSB, CNDP1, LAP3, OLFML3, LCN1, CPNE1, PRSS8, MAPKAPK2, ANKRD27, FBP1, POGLUT1, PREP, GLRX3, RAB22A, GFRA1, QSOX2, CHRD, GNRH2, GOLM1, CLEC12A, REXO2, RCAN1, ISG15, IDH1, PTK7, BTD, ARFIP1, YWHAB, APOA5, PPP2R5A, HADH, RARRES2, PYGL, BMP1, CD14, MAPK12, FIS1, SPINK2, PDIA5, VWA2, EGF, MFGE8, MPO, PARK7, MAGI2, CA6, NPDC1, HEXIM2, CNN1, F7, LACRT, OMD, COLGALT1, ATOX1, CRTAM, DBI, UBXN2B, ADIPOQ, NID1, ERBB3, SPINT3, NSFL1C, GSTP1, KIRREL2, OSMR, HINT1, LGR4, CD177, CST2, MANEA, REG3A, UXS1, GNPNAT1, MPPED2, DUT, CD200, TSTD1, LEFTY2, MBL2, DSG2, HAVCR2, TFPI, CRHBP, ADAMTS5, ASPH, DNAJC10, MCEE, ARG1, UGT1A1, SEPSECS, CXCL6, ACADM, F5, LRRC32, PDHX, ALDH1A1, NELL1, CCL8, POMGNT2, NPTX2, CLEC1B, UNC5B, ZFAND1, HTRA1, TXNDC5, OPCML, PTHLH, VEGFC, ITPKA, F2, GAPDH, SH3BGRL2, SERPINE1, DNAJB14, LRRC15, LCT, CNP, PLXNA4, CDON, RGS18, ALPP, CD209, AKR1C3, PDGFRA, S100A7, ADH4, ASIP, SLITRK6, FABP2, SPON2, XRCC4, C3, CPOX, RTN4R, SMOC2, PGLYRP2, CHI3L1, SPARCL1, REG1B, SULT2A1, FAM151A, SLITRK1, ULK3, ESM1, SPINT2, YEATS4, CBL, APOC1, MATN4, PNLIPRP1, PCYOX1, HPSE, PLEK, PGP, CD300C, HAGH, NAPG, SERPINA4, NOTUM, TRDMT1, HS6ST1, FGFR1, HSP90B1, NQO2, TMEM9, ISOC1, TNFRSF21, TIGIT, XPNPEP1, AGT, CD160, FCN3, MAPK3, TAPBPL, RHOC, PAICS, TLR2, CD4, B3GNT8, PPCS, DUSP28, PSAPL1, UNC5C, MAN1A2, BMP7, REN, MCL1, LDHC, PENK, NCF1, NLGN1, THYN1, LRIG1, RNASE2, RPE, NTM, PCSK9, SNUPN, DKK3, ABHD10, SDSL, COL2A1, CRISP2, FJX1, GFRA2, GLUL, DTX3L, NPTX1, IL2RA, SIGLEC9, DLK2, BPNT1, BCAT2, ENTPD6, CBR1, PDGFRB, NTRK3, PRKCA, CD8A, GLRX, TLR1, TEK, STC1, PDGFD, MFNG, CCL17, PRG3, TSG101, PNLIP, HSPA13, TGM3, GMPR, MMP8, FOXO3, SCO2, ANXA4, CXCL11, BTC, NUDT12, PLA2R1, LRRC4B, CA1, ICAM4, RPN1, ERO1B, RGMA, EPHA5, RTP4, MFAP4, TNFSF8, GDF15, CREB3L4, SWAP70, AP1G2, WFIKKN2, ATXN3, DDOST, TAC1, NPL, PMEL, HNRNPAB, LIPN, RNASE4, SYK, ITIH1, SMAP1, MAPRE2, FAH, PDCD6, CD36, COL9A1, LGALS9, CD48, VAT1, NAGPA, AKR1A1, ACAT2, DCTD, C1QL1, EDIL3, FCGR2B, GSTM4, C1QTNF9, CTSV, FGF2, ACY1, CRYBB1, COL6A1, PCDH10, THBS1, FAIM, PLG, RNASE3, HBZ, S100A6, OMG, TGFBR3, RSPO1, MCEMP1, LRP8, TNFSF13B, COLEC11, BMPER, LRIG3, APOL3, MAPRE1, UST, FUT8, IVD, MANBA, DNAJC17, CD109, ADH1A, CD68, PROC, FGFBP3, IDI2, PDCD1LG2, APRT, GNPTG, DARS2, ROR1, RBP7, AMBP, TFF1, DDX19B, INPP5B, PTN, QPCTL, ITLN1, LRRTM2, CAT, CST3, FAM3B, NT5C3A, PARP1, CYTL1, PNKP, CX3CL1, OGN, NMB, DCLK1, DNAJB12, APOE, CHST4, TESC, LDHB, GP1BA, LOXL3, SELP, TMEM106B, MRC1, LRP4, ASPRV1, ADGRF5, SAR1A, COL6A2, THBS4, HRG, CD58, F10, AZGP1, VWC2, CD200R1, MVD, FGFR3, ICAM1, GLIPR2, CA3, PSMB4, CDNF, IGFBP7, ENTPD1, CASP3, SELL, ARSA, TMEFF1, MYZAP, AGRN, APOL1, B3GNT2, NME4, KREMEN1, ERAP2, SIGLEC7, APOF, GPC5, SIRPG, MMP1, DUSP13B, CFHR1, CHST11, GZMB, LIFR, ENO2, C6, PELO, COL10A1, NEO1, SPINK5, HP, SORCS1, NTF3, MAP3K3, KYNU, MSR1, ADAM23, COCH, ADH1C, DPEP2, CFHR3, IL2RB, SERPING1, FAM177A1, FKBP1B, TXNDC15, KPNA2, STAT3, RRM2B, NME2, PIANP, C8G, NANS, NDRG3, CAPG, COLEC12, B3GALT6, EPB41, PRSS57, COL3A1, IGSF3, CTSE, SEMA4D, PTPRS, ROBO2, SERPINE2, CFI, PCOLCE2, SVEP1, DTYMK, ADAM22, METAP1, C1QTNF3, RIPK2, NRCAM, B4GALT2, GXYLT1, PPIC, FBP2, HAPLN1, C1orf198, HSD17B14, WFDC2, IL33R, HBQ1, CHST9, CSK, PCSK7, GUCA2B, PTGDS, LANCL1, CPB1, TCL1A, ADGRE2, CA10, MLN, GREM2, STIM1, NCAN, POFUT3, EPHA10, NQO1, GAA, ADAMTSL1, NPNT, CCDC80, GSR, ENPP2, COL1A1, PSG4, CYB5A, TPM4, KIAA1549L, IGFBP3, NFKB1, DNER, SRI, ITGA2, CD59, SFRP4, NID2, SCARF2, ICAM5, GPX7, CDH17, PGM2, BOC, FSTL1, INHBB, IL7R, NUDT5, A1BG, CREG1, GLB1, DTD1, CALCB, NIT2, FOLR3, BOLA3, GLIPR1, ACP5, CHL1, TPST1, CRELD1, SPINK1, EGFR, ITIH5, ISLR2, GGH, SLAMF6, PCBD2, LTF, ENO3, CMBL, SMPDL3A, SMAD1, WFIKKN1, PPT1, TIMD4, CR2, SPON1, KPNA6, C5, IFNAR1, FAS, LYZ, IL11RA, PCSK2, PEAR1, KLK7, CNTN4, UBASH3B, SRGN, CD7, H6PD, WFDC5, SERPINB4, FGFBP1, TINAGL1, CNTN1, SLITRK3, ACP6, CST1, CBLN1, SIGLEC14, GM2A, B4GALT7, F11, SELE, PSG3, LGALS2, BPI, CDKN2D, IFNLR1, IDI1, CPXM1, CLIC5, KCNAB2, PAM, COMP, ATP1B2, PLTP, SNPH, APOBEC3G, MDH1, MANSC4, AKR1B1, S100A4, DHX58, PAWR, EPHB4, GUSB, IL12B, WWOX, PDLIM4, OVCA2, HIBCH, FER, ACE, APLP2, PATE4, SHANK3, BPIFB1, AKR7A2, IFI16, POR, B4GALT6, CA8, EFEMP1, CBR3, PCDH9, PDXK, PFKM, TAX1BP3, HPCAL1, MFAP2, IL16, USP8, SEMA4C, MAP2K1, MXRA7, PYY, C1QC, ACAT1, CCS, BET1L, LRRC4C, SERPINB5, FKBP7, VEGFA, EIF1AD, TNFRSF1B, CXCL1, AMY2B, NPPA, TWSG1, ARF4, ANGPTL4, NCAM2, LRPAP1, IGF1R, EFNA5, SCIN, CLMP, ENPP7, STAMBPL1, SBDS, CPM, CTSD, NUDT9, CDKN1B, CD33, CEACAM8, CRNN, DLL4, GLRX2, IDUA, IBSP, HDHD2, DCTPP1, PLA2G7, LRRTM4, FAM20A, CFHR4, IGFBP6, FCER2, BID, SIRPB1, SMOC1, GAS6, AIF1L, CCL7, EGLN1, ANXA2, NDST1, DNAJB4, RAP1GDS1, PDK1, FLRT3, PKP2, IL1RAP, ASPN, LMAN2L, EVA1C, PIGR, FAM20B, TNFAIP8, GKN2, CRLF1, POFUT1, QPCT, CCDC126, ANGPTL3, SYT11, MGAT1, NUDCD3, CCNH, SMPD1, PLA2G12B, RPIA, SEMA3G, SEMA6B, PLAU, TBCB, NRP2, BOLA1, DECR1, CCL22, PPIE, S100A2, B4GALT1, HPGDS, MSMB, GSTM3, HEXIM1, LHB, SLITRK5, KLKB1, SORD, ANXA11, DPT, FN1, ITIH2, ACAP2, STARD5, RFESD, GPNMB, GAS1, FGR, CPB2, RCN1, TMEM132B, FOLR2, PLAT, COL18A1, UBE2C, TAGLN2, OLR1, CXCL10, UBLCP1, PROK2, CAMK2D, UCMA, NOG, KLK11, CRH, CRYZ, AOC1, BDNF, SPOCK3, TFF3, TCN1, POMC, OLA1, DCXR, TNFRSF19, GZMA, CSGALNACT2, DAPK2, CD72, TRIM3, DAPP1, ANG, EGFLAM, FCRL6, ITIH3, PPID, CLSTN2, SEMA3E, SIAE, FHIT, CR1, MGAT2, RNPEP, INHBC, GNMT, TMEM132D, IHH, NRP1, HAVCR1, NRBP1, VIM, LEAP2, GABARAPL2, PGLS, CD55, CRP, SLAMF7, VIT, ECHS1, CTSS, PECR, PROS1, CPZ, PDE5A, DPY30, ANTXR1, SEMA4A, SIGLEC12, TREML2, AS3MT, FLRT2, NAGLU, PSG7, TREM2, RAB31, TYRO3, CNTN2, NTRK2, C1QTNF5, FBLN1, LYPLAL1, KDR, ST3GAL6, GPCPD1, TNFRSF17, FABP4, P4HB, PDGFRL, TIMP4, FCRL1, AMIGO2, CDCP1, GHR, PDCD5, AKR7A3, CRKL, INHBA, MMP16, FCN1, SPP1, FCGR3A, ANXA7, AMY1A, SH3BP2, PSG5, FCGR3B, SERPIND1, IRF2, LZIC, IGDCC4, SERPINA5, APP, BPHL, KLK13, GNPDA1, LSAMP, CFL2, MAPK9, CXCL12, GSTO1, FRZB, SERPINB8, SAA2, KLK10, VWF, CACYBP, TRIL, CST4, CALCOCO2, FKBP4, PRSS3, RGMB, CHRDL2, CXCL9, IL22RA2, ITPA, CTSZ, FOLH1, GSTM1, NUDT2, TMEM106A, CHIT1, ARSB, ABLIM3, VWA1, EPHB2, C1S, PPP1R14A, GATM, OLFM2, THBS2, PRKCB, KRT5, MET, KRT1, MXRA8, NT5C3B, MYBPC1, TPP1, AFM, FCRLB, MGP, REG3G, SERPINA3, MMP7, SPINK6, IRAK4, IDO1, DSC2, HSPG2, METTL24, PRCP, SIRPA, LAMC2, KNG1, PLXNC1, HMOX1, PDGFA, NNMT, RECQL, OXT, GLO1, SNX1, LINGO1, UNC5D, WFDC1, TPSB2, RBP4, ECI2, FSTL4, GALNT16, SOD3, MTRF1L, MTHFSD, CTSF, POSTN, RALB, CA11, ENPP5, FUT5, MSMP, TCEA2, F13B, PRKCSH, GPC6, SRL, SPINT1, FAHD1, RFK, RNASE1, CRTAC1, ALAD, SFTPB, SPINK4, PMM2, ALDOC, EPHA2, MAN1C1, FAM171B, MAN2B2, PILRA, C7, HGF, PPA1, TXNL4B, IGFBP1, ASAH2, TMEM132A, ADM2, PPA2, NEGR1, TES, CCL21, EFNB2, LECT2, MRC2, COMT, CLSTN1, NTNG1, PSG9, NT5C, AKR1C4, PNLIPRP2, GCKR, LAG3, ART4, TLR3, IL1RN, GSS, ARHGEF25, FAP, FGL1, CSF2RB, CD46, ANXA5, RARRES1, NFASC, MMAB, FSTL5, ATRN, LY9, STX7, SCG3, SNCA, TNFRSF11B, BPGM, MDGA2, ALDH3B1, LIMA1, BCHE, CETN3, DEF6, CPLX2, GRHPR, CHAD, FETUB, BTNL8, COL15A1, ACSF2, TALDO1, PLEKHA1, A4GALT, SH3BGRL3, PTPRU, LGALS3BP, ANGPT1, VTA1, PLXND1, SH3GLB2, ASRGL1, TIE1, CHST12, CFHR2, MX1, THBS3, IL17RA, SAT2, ACP1, GSTA1, AGRP, ARHGAP25, ELMO1, FH, SNAP29, RNASET2, IFIT3, SPHK1, ARSK, PSMD9, LGALS3, GSN, FSTL3, NPPB, FAM3D, SFTPD, TNC, NT5E, HDHD3, IL18R1, ADH1B, RBM17, FCGR2A, PHPT1, BCAM, OAF, HGFAC, NAAA, NPTXR, PTGFRN, VTN, LGMN, NTN1, PLXNA1, ALKBH3, APOA4, UROD, BLVRB, COL6A3, DNAJA4, UBE2F, SIGLEC6, TNFAIP6, SEMA5A, HAPLN4, INSR, PXDN, SPOCK2, NADK, APOA1, MATN2, MTHFD1, CPQ, THSD1, CPLX1, RAB1A, ENPP6, CROT, LDLRAP1, PLXNB2, GCLM, PKDCC, ST6GALNAC6, DKK1, ESD, SERPINB13, NAGK, HHIP, CCL25, HEBP1, DTD2, BIN1, MATN3, SHBG, PF4V1, CKMT1A, CXCL16, APMAP, IGSF8, MAX, IL6ST, NUDT1, GMDS, GFRAL, TNFSF14, ANTXR2, GSTZ1, SDF2, ESAM, MUC16, SUMO3, RSPO3, MTHFS, APCS, USP15, MYOC, TP53I3, TNFAIP3, DNAJB11, CRABP2, CFH, LBP, PLEKHA7, SULT1A3, UROS, ERAP1, PSAP, FCN2, HGD, SPINK7, ADH6, PLCG1, APOH, BDH2, CNRIP1, PSAT1, ICOSLG, SELPLG, GC, SEMA6A, IL17RD, ACYP2, CD274, IL22, ALDH2, GUK1, MDGA1, CA13, AGFG1, TMEM132C, MPG, IGFBP2, SECTM1, CILP2, LUM, NHEJ1, DBNL, SPATA20, C4BPA, ROBO1, TGM2, SEMA3C, SFRP1, GLTPD2, XXYLT1, MCF2L, ANGPT2, MAPK8, LRP12, MMP19, MMP10, TG, PLCG2, PDE4A, CFHR5, SCUBE3, KLK14, ALDH6A1, AHSG, SAA4, PRSS27, ECM1, LMAN2, IL1R2, ST3GAL1, UGDH, IFNGR1, CHKB, TNFRSF1A, POLI, LEPR, TXNDC12, PMVK, LCP1, TEC, ACAA1, EPHB1, CD300A, TLL1, ALDOB, PI3, BST1, IGLL1, SRA1, GNS, HTATIP2, GLCE, THG1L, IL10RB, SERPINA11, GNLY, TIMP2, GBP1, GRAMD1C, PEBP1, SCARA5, UGT1A6, SERPINH1, TAGLN, ANXA1, CBLN4, QDPR, BRSK2, CHST15, CHMP2B, MINPP1, SLPI, CDH5, FASN, SCGB3A1, NRXN3, POLM, CLN5, TCN2, B3GAT3, TIMP3, FCRL4, PTPRJ, SNX8, CEL, BPIFA2, EBI3, PGM1, HS6ST3, IL12RB1, ROR2, DPP7, PTGR1, LRP11, HMGCS2, RTN4IP1, A4GNT, ACOT13

Column: 12967_2024_4919_MOESM2_ESM.xlsx-Supplementary_Table_2-Supplementary_Table_2_MR_results_for_plasma_proteins_significantly_associated_with_LUAD_after_Bonferroni_correction; 12967_2024_4919_MOESM2_ESM.xlsx-Supplementary_Table_3-Supplementary_Table_3_MR_results_of_proteome_and_LUAD; 12967_2024_4919_MOESM2_ESM.xlsx-Supplementary_Table_4-Unnamed_1; 12967_2024_4919_MOESM2_ESM.xlsx-Supplementary_Table_5-Supplementary_Table_5_Bayesian_co-localization_analysis_on_nine_potential_causal_proteins; 12967_2024_4919_MOESM2_ESM.xlsx-Supplementary_Table_10-Supplementary_Table_10_Summary_of_druggability_and_drug_development_for_LUAD_associated_with_plasma_proteins_through_MR_analysis
Genes (9): TFPI, ALAD, FLT1, VWC2, MDGA2, RNASET2, ICAM5, NTM, PMM2
